Paper: PMC3475007
Gene lists read by software from the paper's tables and supplementary files (Rummagene). Names were converted to human gene symbols, whatever the organism studied; row order is not kept.

Column: 1471-2164-13-398.nxml--Gene_symbol
Caption: using the genome DNA from a male Chinese merino sheep, with a total of **1**  Comparative bovine primers used for identification of the positive ovine BAC clones in the genome region between MHC Class IIa and IIb*VPS52ZBTB22KIFC1Loc100139397BAK1IHPK3LEMD2Loc790333HMGA1NUDT3COX5BPACSIN1C6orf106SNRPCTAF11ANKS1ATCP11DEF6PPARDTEAD3Loc540812SRPK1SLC26A8MAPK14MAPK13BRPF3PNPLA1Loc790226KCTD20RPS4Y1CDKN1APPIL1PI16FGD2PIM1TBC1D22BRNF8Loc509620C23H6orf129MDGA1ZFAND3BTBD9Loc781915GL01Loc525414GLP1RC23H6orf64KCNK5KCNK17Loc100139627Loc100138924DAAM2MOCS1LRFN2UNC5CLNFYATREM2TREM1LOC783024FOXP4MDFIPGCUSP49BYSLTAF8MGC137036TRERF1Loc786000UBR2PRPH2Loc540169CNPY3CUL7PTK7Loc540077Loc786439ZNF318TJAP1POLHMRPS18AVEGFAMRPL14SLC29A1AARS2CDC5LSUPT3HLoc536911CLIC5(BM1258)ENPP4RCAN2CYP39A1TDRD6Loc785478GPR116GPR110TNFRSF21LOC785024LOC512926CD2APGPR115OPN5MGC148542Loc785693MUTLoc787783RHAGLoc100138627TFAP2DTFAP2BLoc100138859Loc537895IL17AMCM3PAQR8TRAM2TMEM14AICKGCM1ELOVL5
Genes (90): AARS2, ADGRF1, ADGRF4, ADGRF5, ANKS1A, BAK1, BRPF3, BTBD9, BYSL, CD2AP, CDC5L, CDKN1A, CILK1, CNPY3, COX5B, CUL7, CYP39A1, DAAM2, DEF6, ELOVL5, ENPP4, FGD2, FOXP4, GCM1, GLP1R, HMGA1, IL17A, ILRUN, IP6K3, KCNK17, KCNK5, KCTD20, KIFC1, LEMD2, LRFN2, MAPK13, MAPK14, MCM3, MDFI, MDGA1, MMUT, MOCS1, MRPL14, MRPS18A, NFYA, NUDT3, OPN5, PACSIN1, PAQR8, PGC, PI16, PIM1, PNPLA1, POLH, PPARD, PPIL1, PRPH2, PTK7, RCAN2, RHAG, RNF8, RPS4Y1, SLC26A8, SLC29A1, SNRPC, SRPK1, SUPT3H, TAF11, TAF8, TBC1D22B, TCP11, TDRD6, TEAD3, TFAP2B, TFAP2D, TJAP1, TMEM14A, TNFRSF21, TRAM2, TREM1, TREM2, TRERF1, UBR2, UNC5CL, USP49, VEGFA, VPS52, ZBTB22, ZFAND3, ZNF318
